Paper: PMC12664097
Source: Rummagene, which extracts columns of genes from supplementary tables. Genes are given as human symbols even where the study used another organism, and not in the table's order.

Column: main.nxml-Table_1-Gene_name; main.nxml-Table_2-Gene_name; main.nxml-Table_3-Gene_name
Genes (17): ACAA1, ACTB, ANXA1, ANXA2, CAV1, COL14A1, COL18A1, COL1A1, COL1A2, COL2A1, FABP3, FABP4, FMOD, ITGB1, POSTN, PRKAG3, VIM
